Paper: PMC11066909
Source: Rummagene, which extracts columns of genes from supplementary tables. Genes are given as human symbols even where the study used another organism, and not in the table's order.

Column: noad265_suppl_supplementary_table_s5.xlsx-A_Up_in_ETMRsubtype-independent-Symbol
Genes (162): SPTBN2 PSMD3 HTATSF1 CKB ZC2HC1A USP10 TUBA1C RANBP1 FLII NIPSNAP1 XPO5 PSMD1 HSPH1 CMAS IDH1 KIDINS220 KLC4 UBE2L3 USP24 ATXN10 CRB2 NCKAP1 OSBPL8 RABEP1 EML1 SH3PXD2B CNOT12 IFT27 UPF3B GFPT1 PAICS SMS PPID PSMD6 SCRIB IGF2BP3 FBLN1 PPIL1 CRABP1 HNRNPLL PSMD12 SMC3 STIP1 PPP2R5E DHX30 DPYSL5 PSMD2 BCAT1 TMEM33 LZTFL1 TBCD HSDL1 MAP7D1 GLDC PSMC3 PGD CD47 TSLIG3A DNAJA1 CNOT3 PIN4 C1orf198 KIF21A SRGAP3 EIF4ENIF1 LIN28A RPL13A AAK1 AGO1 PTBP2 EIF5 ABCF1 RAB3GAP2 CTPS1 CKAP5 SRP72 MCM5 EPPK1 ADAR MAP2K6 NRGN EEF1B2 ERLIN2 KPNA2 ITSN1 CNTN2 EIF3H HACD3 EIF3CL FDFT1 DDX42 ENPP2 MOGS UGGT1 AGO2 JAGN1 RFC5 IQGAP2 NAP1L1 RBP1 LLGL1 PSMC5 API5 MSH6 ADSS2 IGF2BP2 PSMC6 TRIM4 PSMD14 MARS1 ACP1 EIF5B EIF4G2 CACYBP IPO9 QKI DPYS LBR PRRC2A PTX3 USP11 CYFIP2 NES NAV1 PPP1R12A LRRC40 AGPS CENPV SNW1 NCOA5 HNRNPAB NR2F1 DCAF7 LRIG1 HMGA1 IGFBP2 GLS PTPN1 PSMC4 GSDME FAHD2A RPL35 IGF2BP1 ATIC C2CD5 CLASP1 SMARCA4 BZW2 TRIM2 RPL9 MAP2K4 STAU2 SLC2A1 PABPC4 FASN RNF214 ZC3HAV1L STRAP DRG1 SUPT6H DNAJC7 CNTFR

Column: noad265_suppl_supplementary_table_s5.xlsx-B_Up_in_EBLMEPL_specific-Symbol
Genes (523): LIG3 BAZ1B MCM7 AASS GTF3C1 PDIA6 LARS1 TRMT112 XPOT HPF1 RPL5 NOLC1 H3-7 GTF2I HNRNPA0 RFC3 PMPCA VARS1 CSNK2A2 DDX6 PPAT RBM39 H1-3 NOP9 SF3B2 RPL26 NSUN2 FBL PCNA CHAF1B LRRC59 EIF3D CDC73 RPS9 SIN3A MCM3 RPS15A TSLIG3B SRRM1 GCN1 TYMS SMC4 NUP54 COL2A1 KDM3B PSIP1 CTR9 TCERG1 UHRF1 EXOSC4 MSI1 HAT1 KPNA7 H2BC18 PSME3 RFC4 SF3A2 SF3B1 BRD1 CUL1 NUP35 SCLY SFPQ PPP1R10 SRP54 TMX1 AARS2 NAT10 METTL14 MACROH2A1 SYMPK GINS4 CDK9 GNL3 ALPL PDCD4 H1-0 CUL4A EXOSC10 CDK1 DDX39B SSRP1 KDM1A SHMT2 RMI2 GOT2 BRAT1 G3BP1 WIZ MMS19 TMEM41B PRCP TEX10 PRMT1 LUC7L3 PPP1R8 RPS15 RSL1D1 OCIAD1 MYADM THOC6 WDR54 FKBP8 NAA50 HNRNPM MTA1 FUBP3 NUP205 PRPF19 SON CSTF3 NOP58 SKIC2 RRM1 ZC3H11A ORC2 SLC25A24 MAD2L1 EBNA1BP2 CNN2 PYCR1 RTCB TAF6 UMPS H3C1 RCN1 EIF3L CHTOP OARD1 PDLIM5 EBP CSRP2 ATXN2L NOP2 RRP1 GTPBP4 POLR2A TIMM50 PES1 RPL19 DRG2 RPL34 SMU1 NUP133 LRPPRC PNN TOP2B SF3B3 ABCF2 POLA2 DDX46 ISYNA1 MCM4 IPO7 PRP4K MAGT1 POLD2 RFX2 KARS1 NASP RAN THRAP3 KIFBP SMARCD1 AHCY DDX20 ETF1 RPL27A NUP214 RAE1 RPL23 ACSL1 ZC3H13 PUF60 XRCC6 DDX5 HDAC4 TRAP1 CRABP2 DHX9 DNAAF5 RPL18A SNX27 RPUSD2 TNPO1 SMCHD1 DDX17 RBM12B SMARCA5 SMARCC2 RECQL XAB2 SUPT5H HNRNPD RPL30 SF3B6 ZNF219 PPAN DNAJC10 SMPD4 IPO5 PLCB3 MDK HNRNPL FBN2 DPP7 WDR36 NUP155 CDK2 CSE1L CWC22 EIF4A1 RFC2 POGLUT1 GMPS GTF3C4 RPL15 SMAD3 XRCC5 PBK GTF2F1 SOX2 TIMELESS SAP18 NUSAP1 RPL24 PABPC1 BRIX1 DDX27 PDS5B NT5DC2 MPST FEN1 MACROH2A2 YLPM1 PALLD EEF2 USP39 RPL14 RPS23 AURKB PAF1 THOC1 PTBP1 SF3B5 RPL23A RAB31 CHAMP1 NUP93 CDC5L EIF4A3 HNRNPC NUP160 TRIM28 TLE3 NELFE GTF2F2 RPL29 INPP5F SLC25A13 RPL27 RPS2 NUP88 PAPSS1 DDX21 RPL28 KNOP1 SNRPA1 METTL16 SMC2 ILKAP NSD2 HDHD5 STAG2 PLCG1 CBX8 CFDP1 RPL8 RPS3A XPO4 AS3MT XRCC1 PARP1 CSTF2T IPO4 CA8 TMA16 FADS2 PRKDC LAS1L SMARCC1 RTRAF CCAR2 QARS1 MCM2 EXOSC1 RBM25 TTYH1 RAVER1 TIA1 CNOT11 H1-2 PRPF8 RPE EIF4G1 SVIL MOB1B SPART DPM1 GLYR1 DDX24 CFAP20 MRPL2 TRIM24 PRRC2C SRSF5 CD2BP2 NUP153 BANF1 PRPF31 POLDIP3 U2AF2 RPL21 STT3B PPIG CBX5 LACTB2 POLR2B MRPL11 RPL32 EFTUD2 HELLS EIF3E SUPT16H RPL17 NELFA RPL6 DDX18 LIG1 CCDC22 SNRNP70 MPDU1 AQR SNRPD2 CXXC1 SRP68 ZCCHC3 GEMIN5 RPL36 EIF3B PTK2 TOP2A BAIAP2 SMARCB1 DNTTIP2 H4C1 ZNF638 PHF5A NECTIN2 BRD3 BPTF RPL3 SACM1L RIF1 H2AZ2 POGZ TCEA2 RPS3 RPL13 MDC1 PLRG1 GATAD2A CPSF1 TSPAN6 FXR1 IARS1 TSR1 POLR2I LUC7L WDR18 TCEA1 HMGA2 CNBP EHMT1 SF1 CPSF7 PYCR2 RUVBL1 CHST14 ALDH18A1 HDLBP AFG2A ARL2 EIF3A CPSF3 NARS2 XPO1 TUBB1 H2BC1 PNO1 TXLNA RPL7A UGDH EPRS1 MMP9 FIP1L1 HMGB2 RBBP7 CNOT1 RPS17 NUDT21 TUBGCP3 YAP1 RPL4 SNRNP200 SNRPB MSL1 EIF3M SFXN1 PRPF3 ATRX TAF15 ZC3H4 DNAJC9 MCMBP SF3A3 SSB PRPF4 DNMT1 CSTF1 ZNF22 HSD17B4 HMGB3 RRM2 SMAD5 NXN DEK RPL36A HDAC2 PRPF40A MSH2 SNRNP40 NRM MTA2 CTNNBL1 RPRD1A H2BC26 RAD21 WDR43 BCLAF1 LARP7 H1-10 RSF1 RHOT1 HNRNPA3 CHD4 FAT4 JPT2 PHF6 NUP210 TMCO1 SYNE2 PRPS1 COL18A1 RBM26 NOP56 ANP32E SUMO1 XRN2 RANBP2 H2AC21 AGFG1 H1-5 SART1 SWAP70 HSPD1 TRIP13 QTRT2 NELFB KHSRP DVL2 POLR1C ZC3H18 GTF3C5 SNRPD1 RBM12 LMF2 TBL3 ESYT1 MKI67 DDX23 DAD1 RPS13 SNRPB2 SLC1A5 RPS24 IMPDH2 GLRX5 POR TOP1 CTBP2 CARM1 CLN6 RPA1 SMARCE1 ITGA2 CHLSN ASPSCR1 NONO DDX3X U2SURP DCAKD AIMP2 NUCLEOLIN DHX15 COPG2 RPL10 UPF1 UTP18 SF3A1 MAGOHB RCN2 CHERP

Column: noad265_suppl_supplementary_table_s5.xlsx-C_Up_in_ETANTR_specific-Symbol
Genes (367): EXOC4 SNAP91 HARS2 RTN4 STXBP1 OPTN TUBAL3 DCTN4 RAB3GAP1 ATP1B1 GIT1 TAGLN3 EEF1A2 RTN3 MAP4K4 ATP6V0A1 HECTD4 ELAVL3 PRR36 CTNND2 UCHL1 RAB8B CRACD WASF1 CDC42BPB CLTC RBSN ATG4B ATP2B4 ACAT2 PEG10 EXOC1 ARHGAP35 DLG4 FIBP STX7 KRT86 ELAVL4 BSN MAPT PPP1R9B TKTL1 TMEM132A KIF2A DMTN ATP6V1E1 ABLIM1 PRXL2A TBCB PPP3CB TUBB4A GIGYF2 LARP1 NFASC CCDC88A VAPA ATP1A3 SLC3A2 PTPRF LAMA1 NCDN MAPRE2 PLPPR3 KIF5C MEAK7 FSD1 GNAI2 PGM2L1 SMURF1 ARL3 STMN1 RTCA SYN1 FHL1 PPP1R21 AP3D1 THSD7A EVI5L LANCL2 NEDD4L GNAO1 ATP6V1D NLGN4X CELSR2 TMEM163 CDS2 CTNNA2 RRAS2 NAPB NT5C2 PALS2 ATP1B2 YARS1 FNBP1L DST CTTN MCAM VAT1L NAPG GNAI1 EFNB3 CEP170 VPS18 RAB3A GRIPAP1 ATP6V1A SNAP25 PDS5A TUBA1A ACOT7 CCT3 PCP4 DCLK1 PRKAR2B MAP6 PRKRA EXOC2 GPC1 DPYSL3 DPYSL4 TUBB6 FMNL2 HBS1L PLAA USP9X MARK1 CAB39 PLXNA1 ATP6V0D1 DYNLL1 FAM171A2 CLSTN1 DIP2B GNAS CASK SV2A EVL JPT1 GABARAPL2 ATP1A2 NBEA ANK3 AP1G1 DCX SCAMP1 LRRC4B TUBB CEP41 PANK4 FYN GNB1 MTCL3 ARL6IP5 STX16 PTPRZ1 HDGFL3 VBP1 AK1 GPSM1 KBTBD11 RUFY3 INA HPCAL1 ABAT DLG3 SPTBN1 DYNC1LI2 GDAP1 SEPTIN5 CCT7 HRAS PFKM MEX3A PACS1 LRP2 MBOAT7 GLRX3 TBCE UBR4 LYPLA2 NEFM STRN3 GNB2 SRCIN1 FSD1L GAP43 ADD2 ANK2 SHTN1 EHD1 AGAP3 IGBP1 PFKL DNM3 PREPL LSAMP GSK3B NSF ACTR10 PAFAH1B3 VAT1 STK39 NOVA1 DYNC1LI1 GARS1 GNG2 RSPH4A PSAT1 LIMCH1 ATP2B2 SRGAP2 CCT6A PAK1 CDC42EP4 CADM3 CAMK2A NCAM1 HIP1R PITPNM1 BASP1 NCAN RTN1 ACTR3 MARCKS TUBB4B TLN2 ALDH5A1 GPM6A EXOC3 TPPP MAP1B MARCKSL1 SPTAN1 GNAQ SEPTIN6 ARVCF RDX CLASP2 AKAP12 TSC2 CAMK2B DNAJC5 RAC3 TUBB3 LASP1 RAB10 AASDHPPT KIF1A CXCR4 AP2A2 DCTN2 DTD1 VPS45 TNIK CHN1 AP2M1 AGAP1 RHOB NEO1 LDAH MAPK8IP3 IQSEC1 CLIP2 ADD1 ATL1 RAB2B RALB ARGLU1 VSNL1 AARSD1 KRAS VCAN MAP2 SORBS1 PHYHIPL CYRIB KLC2 PLCD1 ATP6V1C1 DYNLL2 CRMP1 PRKACB MYO5A DPYSL2 PIP4K2B SARS1 SEPTIN3 STAM CALB1 VPS25 CRIP2 SLC7A5 GPHN ACTR1A PCSK1N TRIM36 AFG3L2 TUBB2B TYMP PTPRS MYO18A MAGI1 CACNB3 L1CAM NEFL TUBB2A CORO1C SLC25A12 GPRIN1 GBE1 SRC PGAP1 EPB41L1 CXADR MYO1B ABI2 ATL2 PAFAH1B1 AP2B1 CDK5 MAP1A SEPTIN7 CAMKV CNTN1 ATG3 STX1B DYNLT1 GPC2 SESTD1 LIN7A PPFIA2 HSPA12A COPS7B DYNC1I2 SMAP1 ATAT1 AFDN MAP1S TRIO RALA WDR37 GDI1 TRAFD1 ELAVL2 SCRN1 TLN1 NOVA2 TPPP3 SBF1 TOMM40 PSMD7 CSNK1E TRIM56 BIN1 TNR CUL2 SH3BGRL2 ERC1 STX1A NECTIN1 EIF2AK2 DNM1 WASF3 PACSIN1 DYNC1H1 DLGAP4 ATP6V1H

Column: noad265_suppl_supplementary_table_s7.xlsx-D_embryonal_TU_prot_CpG_corr-Protein
Genes (2082): CSTF1 KHDRBS3 FXR2 HNRNPA2B1 GFPT1 ARHGDIA AGRN CNTN2 GJA1 GDI2 ZC3H14 HDDC2 MMS19 TUBB4A CYB5R3 RAP1GDS1 RFC4 DBNL ARFGAP2 CRHBP NDUFB7 LMNB2 MTHFD1 KRT36 PRKACB PSMC1 UBXN6 HDLBP RCC1 LAMTOR1 DDX23 CCT3 NCSTN VAPA CLASP1 CNOT11 CDIPT SORBS1 MTA2 GTF2I SF3A3 FERMT3 RBSN TUBA1A SLC25A11 PSME1 CISD1 YWHAB SSU72 SNX6 EIF4G1 DDX46 RPL27A ATP13A1 NNT PAFAH1B2 COL4A1 LAMA5 SPTAN1 EPDR1 COPG1 PON2 HINT1 GLOD4 RPS6 LIN7A AFG3L2 DPP7 DNAJB1 PPP6C RAN PRKAR2A CXADR PSMC3 GLRX OGFR SUPT16H LIG3 SUPT4H1 RAB5A ISOC1 ZNF512 NTM PES1 CRK CALD1 PDIA6 NADK2 CNPY2 SMC4 UQCRC1 CPSF3 CS EIF2B4 DLST ALDH9A1 ECH1 CHERP FABP5 NUCLEOLIN RPL21 CANX MDC1 NDUFV1 CBX1 HIBADH SEC24B EFHD2 GTF2F2 CNP RPS12 ALDH5A1 SNRNP40 ISYNA1 SMC3 SKIC2 NCLN RPL13A COX6B1 PSMA4 DNPEP PTGFRN PKM PPP1R12C MAPK1 RPA3 NOVA2 FARSA DUT KRT86 NUP133 SRC SNX3 PSMA6 NCAN SCAMP1 GNG7 RHOA DCK CAPN1 THOP1 YKT6 EIF2AK2 ANK1 PPFIA2 TTR SNRPB2 SART3 PRKCSH SRRM2 KIDINS220 DST SYNJ2BP SPIN1 ECHS1 MAP1B OTUB1 IGSF8 NT5C2 TUBG1 RPS7 NECAP1 SNRPD3 RCN2 PSMD7 XPO1 SLC25A13 NUDT16L1 CYB5A RPRD1B MAGOHB TJP1 MAP1S SRPRB ABHD11 RAB18 CPSF7 HNRNPF IGF2BP3 TPT1 FKBP8 POLR2E PDLIM1 HNRNPA1 FSCN1 PTPRS HMGN1 SAE1 EEF1G MYO5A GMPS GNPNAT1 IQGAP1 TARDBP MTPN KDM3B COL6A2 RCC2 APRT GNAI2 SLC3A2 CALR RAB7A PRDX2 ACLY LSM12 SPTA1 POR SPAG9 MPST VDAC1 ALDOC SEC13 CNDP2 RPS5 HEXB TRMT112 APOE SVIL RAP1B DYNLRB1 STX1A HSD17B12 NAP1L1 ALDH3A2 DSP FAM171A2 BTF3 SCFD1 EIF3E ANXA5 KDM1A PDIA4 FH LMAN1 KRT5 CKB SNAP91 LSM2 SH3GL2 XAB2 PRKDC SFXN1 CAPRIN1 CSPG4 GSR HOMER3 TWF1 DDX5 VCL CACNA2D1 ABLIM1 SERPINB3 PLIN3 GANAB BLVRA SNW1 RPS11 DCHS1 PLCG1 AIMP2 IDH2 VPS4A CCDC50 ATP6V1E1 RFC3 COL6A1 SNRNP70 SIRPA EXOC8 TPR ITPA PCYOX1 SEPHS1 RAB5B COPS4 CDK6 TEX10 ASPSCR1 HSPH1 CTTN KPRP HBG1 DNAJC10 WBP11 HBA1 SYNCRIP KIF2A UGGT1 DDX6 CYCS GPX1 LDHB ACTN1 DYNC1LI1 PCBP4 TIMM9 BTF3L4 AGFG1 CDC42EP4 EIF4A3 PPM1F SMARCC2 DNAJA1 RPL26 MYL6 TRA2A PEBP1 ZNF428 FTO PPP1R9B FN3K PRPSAP1 LDHA NRCAM UBTF APP SRSF12 HM13 NPTN SMU1 SORBS3 CCAR2 RBM39 HSPA9 PTBP2 PTPRZ1 PPP1R14B PPIB CRABP1 GAN BTBD17 RUFY1 APEH MCAM TLN1 DCLK2 PSMA5 TSG101 CNOT1 TMEM43 TOP1 SPTBN2 TUBB3 BZW1 RAB35 CPSF6 CRKL GATAD2B HBD NLN MYLK LMF2 CASP14 UBE2O PGD MYDGF SESTD1 GNAZ ESYT2 COPS6 AKR1B1 AP3D1 SNRPD2 ACTR2 NIPSNAP1 PSAP RRAGA PCMT1 PTRHD1 PITPNA STMN2 RBM12B PLAA CPNE6 PLOD1 PELP1 CLCC1 ZC3HAV1 EIF3D CD81 RAB2A RPL34 TRAP1 COPE FAF2 SUMO1 MSI2 C2CD5 CHCHD3 NDUFB10 DNAJA2 A2M CHMP2B COPS7A TPI1 LGALS7 KIF1A LASP1 CRYAB XRCC6 CORO1A CCT4 ADD2 CNOT3 AP2A2 NUDC COL12A1 CTBP1 DDAH2 VPS26A CBX5 ARPC4 ATXN2L HMGN4 HSPA4L PPP1R7 PGM1 USP10 GLRX5 AMPD2 FARP1 SNX5 ARSB RPL18A AAMDC NUP93 SQSTM1 HMGB2 CCS ERLIN2 COPZ1 PHGDH CLTC AQP4 API5 RAB6A HMGA1 ADK ATP1A3 POLR2H MCM4 S100A9 CUL3 TPM4 ARPC2 MDP1 HP ARID1A PML ARL2 COPG2 PSMA3 HSPD1 ACTL6A DENR GALK1 PRTFDC1 LSM8 COPS5 CXXC1 NCDN EFTUD2 BUB3 RPL6 PTPN11 STOM ACBD3 GRHPR S100A13 YAP1 TMX3 DYNLL2 SNRPF CAP1 UNC119B CLASP2 CD44 TMED10 TUBB2B FIS1 RUVBL2 TSN CPS1 GNB2 GTF3C4 EXOC4 AKAP12 PSMD12 SV2A EIF3L NDRG2 PRKAR2B RABEP1 SCARB2 KRT33A SUPT5H SCRIB KPNA1 RPL14 SCD5 PEG10 CUL4A SLIRP ADAR HNRNPL TFAM IGSF21 PDCD6 SMARCE1 SRSF9 PAK1 HSPE1 RPL30 ARHGDIB PURA RAE1 RBP1 THUMPD1 PPP1R21 TUBB4B ADGRG1 SPTB ENO2 CAMK2D AQR PRPF4 MFAP1 CCT6A PSPC1 EPN1 CA14 HRG OSBP DNAJC7 IMPDH2 NOVA1 SUGP2 PLXNA1 CDK5 PEF1 ADD1 RAB1A HSPA8 GM2A IDE PYGB QPRT MAP4K4 SCRN1 YWHAG VTA1 SERPINC1 ARPC1B LAMB1 AIP ANXA6 LYPLA1 BIN1 PPP2R2A MAP2K4 SWAP70 RBMXL1 PSMD2 SERBP1 PSMD1 CPSF1 CST3 NUDCD2 PFN2 TMED9 PLXDC2 RPS26 HSP90B1 SOD2 DDX1 SUPT6H EXOSC4 OXSR1 ANXA7 INA DCTN4 LSM1 TSLIG3A PGP SRSF7 RAB11B CSRP2 LMNA SGTA EIF3J IRF2BPL PRNP P4HA1 TMSB10 RPLP1 PARP1 PRDX5 ME2 MAD2L1 EIF2A PTPRD MRI1 GNG12 SRSF11 RPS27 ENOPH1 SRCIN1 PPP1CC SF3A2 RAB2B SEC22B FLYWCH2 PNP SNRNP200 GPHN LRRC59 OSGEP USP39 RBX1 EDF1 KIF21B RAB13 PRPSAP2 KIF5B SSBP2 YLPM1 LANCL2 CDV3 DDX39B AHSA1 IDH1 PHIP CBX3 CPVL UROD QKI MAP2K6 UBAP2L VAMP3 NPEPPS KRT8 IPO5 CBR1 MYH10 GSS PFAS FAU NUMA1 RPLP0 CWC15 VPS18 LSAMP PSMB1 RPS8 NUP88 SPAG6 IGFBPL1 PFDN6 CD47 RAB8A BCLAF1 QDPR GPSM1 ZC3H13 RRM1 PREP BAZ1B GCLC SRP19 RPL35 PRPF6 STX1B RPL4 ATP6V0D1 PFKM GPS1 WDR33 TSLIG3B SEC61A1 TBCA COPS8 ENSA TFG TMOD3 ADH5 EEF1D ATP1A1 EIF5 FKBP1A RPS14 LAMB2 USP5 TRIP12 CUTA UCHL1 SF3B4 ABHD14B RAD50 DDX21 SUMO2 PDXK HNRNPA0 ABCE1 NCKAP1 CMPK1 PSME2 SAP130 ETHE1 SAP30BP YWHAE UCHL3 SPTBN1 PRPF40A PPME1 SNAP25 MIF REPIN1 PSMB3 HDHD2 LUC7L3 KNG1 ANXA4 NASP SH3GLB2 RNASEH2C SUN2 CISD2 TPP2 AP2B1 ATAT1 TSKS CORO1C TRMT1 PDAP1 CSRP1 NMT1 BZW2 CIRBP NUP35 PDE1C TBCD NCOA5 LRRC40 TMED1 DYNLT1 SNAP29 ARF5 PLRG1 GLUL CRMP1 POLDIP3 TAOK1 STAT1 NRBP1 VTI1B ZNF219 GPD2 EEA1 NOMO1 CAPZB RAB11FIP1 ENY2 SMOC1 MAP7D1 SMAD3 MOB1B COX7A2 ARG1 TIMM50 STXBP1 ATP6V1H RPL19 PDLIM5 LMNB1 GGCT RPS25 NFASC UBR4 ACAT2 NUP153 PPBP SCCPDH MAPRE2 HSDL1 RNH1 RPS29 YWHAZ PPP1R12A ALB GCN1 TRIP6 PYGM CCDC124 HSD17B8 ARF3 EPB41L2 PTK7 FLII KRT6A UBA3 DNAJC8 CALU PSIP1 KRT9 GAP43 CTSC BASP1 PSMF1 ANK2 ZRANB2 CSNK2A2 ATAD3A PYCR1 PGM2 CLPTM1 LAMC1 PSMC6 HSPB1 IVD FLG2 TALDO1 BPGM RPN1 DR1 PSME3 MSI1 KHSRP NIT2 ATL1 SMARCA5 HPCAL1 GLO1 PPP1CA TMEM11 PSAT1 SF3B1 ASPH CCT5 RRBP1 MTTP LAMTOR3 DNAJB2 VAMP2 MAGI1 ATP2A2 PABPC1 TOR1AIP1 ATXN2 ILF3 CPNE3 THY1 CHMP6 PTMA IGF2BP1 HSPA5 AZGP1 MPO AARSD1 CHTOP HSPA1B SUB1 UGDH TF GNAO1 NID1 DNAJC9 PCNP GNS SRSF3 ARF4 PRDX6 IPO9 FERMT2 NIT1 RPS2 TBCB LGALS3 SEC24C ATP6V1G2 DNAJC11 SNX2 PLEC NID2 TTC9C SRP68 TMOD2 FMOD RAB8B SSB FKBP4 FLNC GNA13 GSK3B EXOC1 CASP3 DYNLL1 RBFOX2 EIF4A1 PHB1 ANXA11 HADHB AKR7A2 CDH2 ITIH4 TOLLIP TTN STT3B HSPG2 REEP5 COTL1 TCEA1 HSP90AB1 YBX1 TKT TBC1D10B CROCC GABPA APOA4 RABGGTA MTDH ATP6V1B2 EZR EEF1B2 RAB21 DDX17 GPN1 TGFBI ARPC5 SNCA IDH3A RPL3 PGRMC2 RHEB TUBB2A PMPCB HADH C3 NSFL1C TIPRL SLC1A3 PDCD10 HGS ACAT1 LGALS1 RAB5C PLXNB1 CLTA ADRM1 THOC6 P4HB RAD23B ENDOD1 KRT18 NUP205 ADD3 CALM3 WASL CTNNB1 VCAN AKR1A1 RSU1 DPYSL4 RECQL FGA ACAA2 PTGES3 NSUN2 MAPT PABPC4 OLA1 ITGB1 LRP1 RTCA PRRC2C IPO7 S100A7 LRPAP1 MLEC CSNK2A1 SEC23B SRP14 MAPK8IP3 KRT1 EIF1AD AP3B2 WFS1 CCT2 CD276 HNRNPD PYGL PPP2CA SERPINA3 TTLL12 GSTP1 STMN1 KRT17 EVL TUBA1C PFN1 PDCD6IP TIA1 LSM3 CCDC88A KIAA1143 SYNE2 STX12 SHPK NCAM1 SLC4A1 NRGN STOML2 ATP1A2 CLU ERP29 AMPH TOP2A GART RDH11 CDS2 TNC PFKP RSF1 PHF5A SPATS2L LSS MEPCE RPL10A SRRM1 LBR FBLN5 HNRNPH3 NDRG3 UBE2V2 CD59 BKGD PALM GGH WDR5 SNX15 PCYT2 WDR77 DFFA RPL18 APOA1 HNRNPUL2 RBM25 KIF5C DPY30 LTF FBN1 HRNR ZC3H4 LSM4 ORM2 MDK TRIM36 NOLC1 NDUFA5 KPNB1 RPL15 COX5A SCAMP3 PSMC5 ARPC5L DDI2 PRPF38A CFL2 UBE2M MCM3 CARHSP1 ANP32A SRGAP2 KLC1 SNCB FNBP1L ACO1 SSR1 HNRNPLL GAPVD1 NDUFS1 MYEF2 PSMB5 LSM6 LRRFIP2 COA3 TNIK GMPPA USP14 RUVBL1 DPYSL5 ACO2 UFL1 NUP214 RER1 PSMB6 HLA-DRA AK3 SIAE GSPT1 CNPY3 MTCL3 USP7 RPS10 STIP1 TRAPPC3 MTOR EIF3I LIMA1 CLIC4 CNBP VAC14 CAPZA1 EIF6 XRCC1 CTNND2 MARCKS PHYHIPL XRCC5 AMBP SNRPB KRT2 ERH PDCD5 PPP1CB RANBP1 CMAS G3BP1 EML4 NFS1 SUMF2 ESD SH3BGRL3 ACTR3 RTN1 NAGK SYNM PSMB2 PSMD3 COLGALT1 CNN3 ARL8B PACSIN2 SFPQ PLXNB2 PANK4 ALDH16A1 PPP2R1A HNRNPR U2AF2 PARK7 NUP98 CFAP20 RAB14 ZNF207 STEAP3 CDKN2AIP COL14A1 ABCF2 NOP56 STAM CKAP4 CSNK2B ACP1 FLOT1 LSM14A VCP CPNE2 MANF STK24 FXR1 NME2 ZC3H18 VAT1 MYH9 NME1 PCBP1 TLE3 MARCKSL1 CFL1 GNG2 TPM1 SEC16A LANCL1 PRKCA MAT2A RPL8 BAX LZTFL1 NUDT4 VTN TMX1 MCM5 PTPRF RPL24 UMPS MTAP SH3GL1 RPL36 STX7 CAPS DPYSL2 PC NPM1 SNU13 SMARCC1 RPL23 POLR2A DAD1 AASDHPPT TOMM40 ANXA3 HEBP2 DCAKD PFDN1 RPA2 UBE2I NELFA SLC2A1 HIP1 CSDE1 PPID OPA1 RPS3 BCAN CYFIP2 ACIN1 SEC31A LTA4H EIF3H STX6 CARM1 COMT VAT1L LARP1 SRM EPB41L3 REPS1 SAP18 NDUFA6 DHRS7 DCLK1 MCM7 CTBP2 PUF60 SKP1 PDS5B AGL SYNE1 IQGAP2 SERPINH1 DTD1 ATP6V1D GMFB TAGLN TP53BP1 DPM1 SNX27 GYS1 ABHD10 TNPO1 GLG1 CAD AGO1 TPPP3 FKBP10 PICALM PRKRA PPIL1 NAA15 UQCRC2 ATP6V1A PDCD4 ILF2 RUFY3 HMGB1 ELAVL3 EPM2AIP1 EBF1 CAMK2A XRN2 YWHAH SON U2AF1 PSPH CAPG USO1 ARHGEF2 THSD7A HOOK3 RPL9 LAMP1 KRT6B FDPS SBSN NUTF2 GSTO1 SMARCA4 TBCC RNPEP ME1 PHPT1 F13A1 PDXP PSMD13 YWHAQ PIP4K2B ADNP KAT7 TSR1 ACACA POGZ MAPRE1 NUP210 MSH2 PXDN DLD BCAS2 INF2 PTMS COX6C TOMM20 DAG1 ILKAP COL6A3 VASP ELAVL4 MCM2 DSC2 DNMT1 CCDC6 RANBP2 CCT6B TBC1D15 KRT77 PITHD1 PRMT5 PGM2L1 RBBP4 MOGS SIGMAR1 PRP4K TKFC TWF2 UBQLN1 ACAA1 CENPV UBE2N HNRNPU FN1 KPNA3 GNAQ HPX S100A6 PTBP1 STAU2 CHAMP1 RPL31 NDUFB4 PSMC2 CADM3 ALDH7A1 EEF1E1 RPLP2 FKBP3 SEC23A CAMK2B COPB2 CAMLG SUCLG2 LRPPRC CACYBP PPP1R8 KRT10 CA2 SERPINF2 PFKL COL18A1 PRPH SELENBP1 SERPING1 NOP58 PEA15 IFT27 CDK1 APPL1 GLYR1 ARIH1 APEX1 HMGN3 MDH1 ANP32E SRP72 HNRNPM HYOU1 PTX3 CD2BP2 RAC1 PRDX1 NACA RPA1 PGM3 SF3B3 EHD1 ELAVL1 JAGN1 CRYZ PSMB4 RIC8A VPS45 PPM1B YES1 TUBGCP3 TMEM205 ATP6V1G1 FBL TM9SF4 S100A8 FNTA AK1 FN3KRP WDR26 EEF2 LEMD2 RANGAP1 RPS19 PSMD4 CEP41 JUP POSTN CAB39 KRT79 UPF1 NUDT3 MACF1 DEK RPL27 WDR1 PHB2 NAA50 EIF2S2 PSMD11 UBE2L3 PRPF8 TXN MICAL1 SAFB FIP1L1 TUFM PALLD PAFAH1B3 CAPN2 DRG1 EPB41L1 BDH2 MRC2 CAND1 PLD3 LONP1 ARL6IP5 SF3B2 TAGLN2 CAPZA2 DBN1 RPS15 TRIM28 ARGLU1 GSN HK1 GDAP1 ETFA HTRA2 MBOAT7 GLS SERPINB6 RPS15A AHNAK NXN EIF3G TMCO1 GOT1 HRAS ITIH2 ARPC3 TIMM13 HNRNPA3 HACL2 PPIA EIF3A METAP1 KTN1 FOXK1 TAGLN3 CSTB MATR3 ALDH6A1 CP EPHX2 CNOT12 AHCYL2 EIF4B SCAMP2 QTRT1 LLGL1 DNM2 YTHDF2 C1orf198 DNM1 CBX8 LRP2 RPS9 SRSF1 S100A4 PABPN1 OGDH IGF2BP2 LAP3 UGP2 VPS13C MFF PLCD1 HSPA4 ATP6V1C1 ABI1 RAB3GAP2 KRAS NDUFA13 WDR37 SLC25A24 PCCA MAP2 GUK1 LSM7 DIABLO GAA CLIC1 RPSA TFRC NDUFB9 TUBB SH3GLB1 ANKFY1 HADHA GPC1 MYH14 FARSB VDAC3 TAF15 TPP1 PPP2R5D TCP1 ALDOA RPL32 NUP107 KIF21A TMEM245 EDC4 RBM14 PFDN4 ACTB HNRNPK ERP44 IDI1 ACTC1 CCAR1 RBM4 OSBPL1A CDC42BPB EIF4E SNRPE GSTM2 RPL35A DCTPP1 EPPK1 HSP90AA1 ACOT7 CADM1 TRIM2 COX4I1 RPS17 PRDX3 DDOST WASF2 EIF4G2 HBB NAE1 SH3BGRL2 CLTB FDXR EIF3F HAPLN1 KCTD12 RANBP3 AP1B1 RPL38 PGAM1 CRYL1 SNAP23 ETFB CTSB KHDRBS1 CCT7 CAT EPHX1 HINT2 GRB2 PBXIP1 GLIPR2 FUBP1 CIAPIN1 RABGAP1 DDT CFH CHP1 BRD3 HNRNPC DDX42 COL1A2 CHD4 TUBA4A UBA2 CHLSN XPO7 RBM26 GPI ANXA1 IMMT RSL1D1 HDAC2 TXNDC17 RHOB FTL PPP3CA RAB1B VDAC2 SLC12A2 PFDN2 GOLGA2 APOL2 EDC3 NDUFS3 POLD1 CALML5 TOX NUDT5 JAM3 CYC1 HNRNPUL1 FGG BANF1 AGAP3 CCT8 PRCP SACM1L WDR18 KBTBD11 UQCRFS1 PCNA CDK9 CTNND1 MSH6 SUCLA2 RPS13 FAHD2A EIF4H FAM107B ERMP1 RPL7 NDUFV2 HIP1R GLUD1 TCOF1 EIF4A2 PLCB3 RNF214 SLC44A2 PSMA7 INPP5F NAP1L4 VPS4B VAPB EIF2S1 AP3S1 COPA TUBB6 LAMA2 MBP RTF1 DHX30 C1QC EEF1A1 TXNRD1 RAB4A RDX ZYX AMER2 SNRPA1 SERPINB1 RPS23 ARL3 GSK3A DCXR DNM1L FUS DCTN2 PHLDB1 PPP1R18 PA2G4 PDLIM4 PTK2 AK2 ACADVL CTNNA1 TPM3 UBE2V1 ZSCAN18 AHCYL1 KRT78 TCF25 EWSR1 ABI2 TXNDC5 CHMP4B GIT1 FABP7 IMPA1 MPP2 SNRPA HSD17B4 LMAN2 SSRP1 CRIP2 DSG1 AIMP1 ACP2 SF1 SARNP SET RTCB TOP2B TAX1BP3 CELF1 ALDH1L1 ALDH2 PIN1 PSMD8 ATIC HDGF PDHB CORO7 AHCY EIF3B NUP160 CUL1 SLTM RTN3 NDUFA2 RPL11 NELFB TPPP FLOT2 COPS3 HK2 ARPC1A CTNNA2 MIA3 TMEM33 TRIO EXOSC7 SUCLG1 TCERG1 SRRT APMAP DES PSMB7 ACTBL2 NANS ECI1 STT3A PAICS SSBP1 FEN1 AP2A1 GNB1 MDH2 BRK1 CUL5 UHRF1 HS1BP3 ATG4B LYZ HDAC4 CYP1B1 CSE1L CEP170 GNAI3 STRAP PITPNB PPP5C RAVER1 OSTC FLNB SEC24A PPT1 CTSD CA1 NUCB1 LUC7L2 ARHGAP1 SRSF10 PPL MYL1 HSPA12A NEFM VPS35 SEL1L PPP4C GNL1 RPL22 SORD NES THRAP3 DYNC1H1 UQCRH RRAS2 ARCN1 TMED7 UFC1 FSD1 C1QBP RAB6B PEPD RPL17 DLG4 CREB1 AP2M1 DCTN1 NAMPT MAP1A RPS3A CLIP2 MAP6 PPIH KPNA2 ALDH1A1 PGAM5 PAK2 ADSL TXNL1 SYMPK POLR2B NDUFA9 ATP2B1 SRI S100A11 GNAS CAP2 IRF2BP1 ALDH18A1 UBXN1 RBM8A GBE1 PPM1G CDC73 ANXA2 DPYSL3 ACTN4 SND1 LGALS3BP CAPNS1 RPL28 UBE2K DCD GOT2 DYNC1I2 NUDT21 GOLGA3 SERPINA1 ST13 PRMT1 COPB1 MYO18A HSPA2 HIBCH PSMA1 NUCKS1 NT5C PNO1 DBI PRPF3 RPL13 SF3A1 CNTN1 PCBD1 HNRNPH1 CPNE1 CKAP5 DOCK7 SLC1A2 PAFAH1B1 PSMD14 HP1BP3 UFSP2 UBXN7 SZRD1 GSTM3 KPNA4 PRR36 PCBP2 GABARAPL2 MAT2B RALA PDLIM3 PRPF31 RMDN3 UFM1 ROCK2 ATXN10 TMED4 TRIM4 SHMT2 ZC3HAV1L TOM1 PDIA3 GALNT2 DERL1 HNRNPAB CDC5L DHX9 GTF3C5 SLC25A1 DNAJB11 LRRC4B ALAD COX5B FKBP2 ATP6V0A1 EPB41 IARS2 PPP3CB ATP2B4 RTN4 DTNA DDAH1 RPS21 CTNNBL1 CYFIP1 FBLN1 RAB10 PGLS BCR KLC4 RPL29 LRRC47 RPS27L FBXO22 KGD4 OXCT1 RALB PPP4R3A PURB RPS18 LETM1 DIDO1 MAP2K2 PRPF19 PRKAR1A MAP4 DCPS RPS27A DTYMK IST1 SMAP1 NUP155 ESYT1 NEFL PPA1 ABAT CALB1 SF3B5 RAB3A SNX1 MAPK3 DDX19B CSNK1E SAR1A AAK1 NAPA TRA2B NHERF1 CLSTN1 HACD3 EIF5A CYB5B SLC25A3 RPN2 UQCRB OCIAD1 PSMC4 TYMP ANP32B ALDH4A1 MYL12B DYNC1LI2 GLRX3 SAMHD1 LPCAT1 SARS2 KRT16 ENAH VIM CHCHD6 RNF2 RBM12 MPDU1 ZPR1 KRT14 SCAF8 MTCH2 FGB SRSF5 PMVK PSMD9 ZNF638 DPM3 CTPS1 VPS29 ETF1 SUGT1 BLMH TSSC4 ENO1 WDR82 ITIH1 NEK9 PSMD6 PDS5A DSTN FTH1 CHCHD2 FASN GFAP GTF2A2 TPD52L2 RPL5 CORO1B DIP2B PNN SEMA4C USP47 MCM6 RPS20 EXOSC6 STRN3 STAT3 SNRPD1 PTPN23 GAPDH MYO1B DHX15 CDC42 ACOT13 COL1A1 G3BP2 ATP1B1 CPT2 GIPC1 NUP54 POTEE SART1 RPS16 DPP3 ZNF326 RCN1 PREX1 MAP2K1 PLEKHA5 RALY BSG TEX264 LYPLAL1 ABCF1
